Paper: PMC8716755
Source: Rummagene, which extracts columns of genes from supplementary tables. Genes are given as human symbols even where the study used another organism, and not in the table's order.

Column: Table2.xlsx-Cal27_Enrichment-Unnamed_14
Caption: Click here for additional data file
Genes (116): ACTC1 ACTG1 ACTN1 ACTN4 AHNAK ANXA1 ANXA2 CAV1 CCN1 CLIC1 DDX17 DDX21 DDX5 DHX9 DSG2 DSG3 DSP EEF1A1 EEF2 ENO1 EZR FASN FLNA FLNB GAPDH H1-1 H1-4 H1-5 H2BC5 H4C8 HNRNPM HNRNPU HSP90AA1 HSP90AB1 HSPA1B HSPA5 HSPA8 HSPB1 IQGAP1 ITGA6 ITGB4 JUP KPNB1 KRT1 KRT10 KRT13 KRT14 KRT15 KRT16 KRT17 KRT18 KRT2 KRT4 KRT5 KRT6A KRT6B KRT8 KRT9 LAMA3 LAMB3 LAMC2 LMNA LMNB1 LMNB2 MATR3 MSN MYH9 NOP58 NPM1 NUCLEOLIN NUMA1 NUP153 PCBP1 PCBP2 PDLIM1 PKP1 PKP2 PKP3 PLEC PPIA PPL PRDX1 PRKDC RAN RANBP2 RBM14 RPL15 RPL18A RPL21 RPL23 RPL24 RPL28 RPL4 RPL6 RPL7A RPL8 RPS27A RPS8 S100A8 SACK1H SFN SPTAN1 SPTBN1 SQSTM1 TGFBI TLN1 TMPO TNC TNS3 TPR TRIM29 TUBA1C TUBB TUBB4B VTN YWHAZ

Column: Table2.xlsx-Diff_analysis_and_Enrichment-Unnamed_24
Caption: Click here for additional data file
Genes (49): ACTC1 AHNAK ANXA2 CAV1 DSP EDIL3 EPPK1 FLNA FLNB GDF15 HSPA8 HSPG2 HTRA1 KRT13 KRT14 KRT15 KRT16 KRT17 KRT4 KRT5 KRT6A KRT6B LAMA5 LAMB3 LAMC2 LMNA LMNB1 MATR3 MYH10 NUCLEOLIN NUMA1 NUP153 PKP1 PKP2 PLEC PPL RAN RPL21 RPL4 RPL6 SACK1H SPTAN1 SQSTM1 TGFBI THBS1 TMPO TNC TNS3 TPR
